Paper: PMC11762554
Source: Rummagene, which extracts columns of genes from supplementary tables. Genes are given as human symbols even where the study used another organism, and not in the table's order.

Column: animals-15-00263.nxml-Table_2-Abbreviation
Genes (20): ALDH16A1, AMDHD1, AOX1, ARG2, B2M, CMPK2, CXCL11, DHX58, EPSTI1, HADH, HELZ2, IFIH1, IRF3, IRF7, MAP2K6, PCK1, RANBP2, RSAD2, USP18, ZNFX1
